Gene lists read by software from the paper's tables and supplementary files (Rummagene). Names were converted to human gene symbols, whatever the organism studied; row order is not kept.

Genes (10): ATG5, BANK1, BLK, BLTP3A, ITGAM, JAZF1, PTTG1, TNFSF4, TNIP1, UBE2L3
Column: ard-70-03-0463.nxml--Locus
Caption: the three markers. Control allele frequencies for all SNPs tested conformed to Hardy–Weinberg expectations (**table 1**)  Association results for SLE risk variants genotyped in UK RA cases and controlsTNFSF4BANK1TNIP1PTTG1UHRF1BP1ATG5JAZF1BLKKIAA1542ITGAMUBE2L3

Paper: PMC3033530
